Paper: PMC12766373
Source: Rummagene, which extracts columns of genes from supplementary tables. Genes are given as human symbols even where the study used another organism, and not in the table's order.

Column: crc-25-0409_supplementary_data_1_suppsd1.xlsx-immune_signatures-Unnamed_1
Genes (17): CCL5 CD27 CD274 CD276 CD8A CMKLR1 CXCL9 CXCR6 HLA-DQA1 HLA-DRB1 IDO1 LAG3 NKG7 PDCD1LG2 PSMB10 STAT1 TIGIT

Column: crc-25-0409_supplementary_data_1_suppsd1.xlsx-immune_signatures-Unnamed_2
Genes (20): CCL5 CD274 CD8A CD8B CTLA4 CXCL10 CXCL9 FOXP3 GNLY GZMA GZMB GZMH IDO1 IFNG IL12B IRF1 PDCD1 PRF1 STAT1 TBX21

Column: crc-25-0409_supplementary_data_1_suppsd1.xlsx-immune_signatures-Unnamed_3
Genes (10): CCR6 CD1D CD79B CETP EIF1AY FUS LAT PTGDS RBP5 SKAP1
